Paper: PMC10801733
Gene lists read by software from the paper's tables and supplementary files (Rummagene). Names were converted to human gene symbols, whatever the organism studied; row order is not kept.

Column: Table_1.DOCX-0-Gene
Genes (22): ADM, ANOS1, CNTN6, EGFR, EPHA2, FOXG1, GLRA2, GRID2, HTR2A, NAPA, NAPB, NAPG, NEFL, NKX2-1, NPAS2, NTNG1, OTX2, PAX6, POU4F1, SOX2, SYNPR, TAFA2
